Paper: PMC4791758 (part 2 of 2)
Gene lists read by software from the paper's tables and supplementary files (Rummagene). Names were converted to human gene symbols, whatever the organism studied; row order is not kept.

Column: 13046_2016_317_MOESM2_ESM.xlsx-GSE16515_down-Symbol
Genes (467): A1CF, AASS, ABAT, ABCA5, ABCA8, ABCC6, ACACB, ACADL, ACADSB, ACAT1, ACSM3, ADAMTSL3, ADCY1, ADH1B, ADHFE1, AKAP7, ALB, ALDH1A1, ALDH1L2, ALDH6A1, ALKAL2, ANGPT1, ANGPTL1, ANO5, ANPEP, AOX1, APLP1, APOBEC2, APOH, APOLD1, AQP1, AQP8, ARHGDIG, ARHGEF26, ARSL, ASB9, ASTN2, ATP1A2, ATP8A1, AZGP1, B3GALNT2, BACE1, BBIP1, BCL11A, BEX1, BEX2, BEX5, BNIP3, BTD, BTG2, C2CD4B, C5, C6, C7, CA4, CACNB2, CADPS, CAMK1D, CAMK2N2, CAVIN2, CBFA2T3, CBLN4, CBS, CCDC110, CCDC141, CCDC69, CD36, CDO1, CEBPD, CEL, CELA2A, CELA2B, CELA3A, CELA3B, CERS4, CFAP70, CFAP73, CFAP91, CFTR, CHAC1, CHGA, CHRDL1, CHRM3, CHST9, CIRBP, CLDN3, CLPS, CLTRN, CLU, CNKSR2, COCH, COL4A3, COLEC11, COMTD1, COQ8A, CPA2, CPA3, CRAT, CRELD2, CRH, CTH, CTNND2, CTRB2, CTRC, CTRL, CTTNBP2, CUZD1, CXCL12, CYB561D1, CYB5A, CYP2E1, CYP39A1, CYP4V2, CYS1, DAPL1, DCDC2, DCLK1, DDC, DERL3, DHRS12, DHRS2, DIRAS3, DLK1, DMD, DNAJB9, DNASE1, DPEP1, DPP10, DPT, DTNA, DZIP1, ECHDC3, ECI2, ECRG4, EDNRB, EEF1A1, EGF, ELAPOR1, ELL2, ELOVL2, ENPP1, ENTPD3, EPB41L4B, EPHX1, EPHX2, EPOR, ERO1B, ERP27, ESRRG, F11, F8, FAM107A, FAM149A, FBXL16, FGFR1, FGL1, FHL5, FIGN, FKBP11, FKBP5, FLRT2, FOXP2, FREM1, FUT1, FXYD2, FYB2, GALNT16, GAMT, GAS2, GATM, GC, GCAT, GCOM1, GGA2, GGT6, GKAP1, GLS2, GMNN, GNAS, GNG7, GNMT, GOLGA8B, GOLGA8H, GP2, GPAM, GPC3, GPHA2, GPM6A, GPM6B, GPR155, GPT2, GPX3, GRB10, GRB14, GSTA1, GSTA3, GSTA4, GUCY1A2, HEPACAM2, HEYL, HOGA1, HOMER2, HPN, HS6ST2, HSPB6, IAPP, ID4, IFRD1, IGFBP2, IGFN1, IL22RA1, IMPA2, INSM1, ITGB6, ITIH4, JADE1, KAT2B, KCNAB1, KCNJ16, KCNJ5, KCNJ8, KCNK3, KIF1A, KIRREL2, KLB, KLF15, KLHDC1, KLHL13, KLK1, KSR1, LEFTY1, LGALS2, LIFR, LMF2, LMO3, LONRF2, LPAR3, LRIG1, LYRM9, LYVE1, MAMDC2, MAN1A1, MAP2, MCOLN3, MEIS1, MGAT4A, MKNK1, MMRN1, MPP7, MST1, MT1E, MT1F, MT1G, MT1H, MT1HL1, MT1M, MT1X, MT2A, MTERF2, MTUS1, MTUS2, MUC15, MYCL, MYEF2, MYRIP, NAA16, NANOS1, NEDD4L, NEGR1, NEURL3, NEUROD1, NEXMIF, NFIA, NIBAN1, NPTX2, NPY1R, NR3C2, NR5A2, NRCAM, NRTN, NTRK2, NUCB2, NUPR1, OGN, OLFM1, P2RX1, P4HB, PACSIN1, PAIP2B, PAK3, PBLD, PBX1, PCDHB4, PCDHB5, PCSK1, PCSK2, PDCD4, PDE3A, PDE3B, PDE8B, PDGFD, PDIA2, PDK4, PDZK1, PEBP4, PEG10, PELI2, PHGDH, PIGL, PIWIL2, PKHD1, PLA2G12A, PLA2G1B, PLAAT5, PLCB1, PLCE1, PLCXD3, PLIN5, PLP1, PLTP, PLXNA2, PNLIPRP1, PNLIPRP2, PON3, PPID, PPP1R1A, PPP2R2D, PRDX4, PRIMA1, PRKAR2B, PRLR, PROX1, PRSS2, PRSS3, PSAT1, PSMD6, PTGER3, PTGER4, PTPRN2, PTPRS, PTX3, PWWP3B, RAB26, RAB3D, RARRES2, RASD1, RASIP1, RBP1, RBPJL, REEP1, REG1A, REG1B, REG3G, RGN, RHOBTB3, RNASE1, RNF186, RNF212, RORC, RPH3AL, RPL31, RYR2, SATB1, SCAMP5, SCARA5, SCD5, SCG2, SCG3, SCG5, SCGN, SCN7A, SEC11C, SEL1L, SEMA6A, SEMA6D, SERPINA5, SERPINA6, SERPINI1, SERPINI2, SETBP1, SFRP1, SFRP5, SFTPC, SFXN2, SGK1, SIDT2, SIGLEC11, SIK2, SIM1, SLC16A10, SLC16A7, SLC17A4, SLC1A2, SLC25A15, SLC25A27, SLC25A34, SLC25A45, SLC2A11, SLC30A2, SLC30A8, SLC35G1, SLC38A4, SLC38A5, SLC39A14, SLC39A5, SLC39A8, SLC3A1, SLC41A1, SLC43A1, SLC4A4, SLC7A2, SMPDL3B, SNRPN, SORBS2, SOX6, SPAG4, SPIDR, SPX, SRPX, SSR4, SST, ST3GAL3, ST6GALNAC4, STC2, STOX2, STXBP6, SV2B, SVEP1, SYBU, SYCN, SYNGR1, TBXA2R, TCEA3, TENT5C, TEX11, TF, TFPI2, TGFBR3, TLCD4, TMED6, TMEM131L, TMEM52, TMEM97, TMT1A, TP53INP1, TPCN2, TPST2, TRHDE, TRIM50, TRPV6, TSPAN7, TTN, TXNL1, USP2, USP9Y, VAV3, VEPH1, VLDLR, WDFY2, WNK2, XBP1, ZBED3, ZBTB16, ZG16, ZMAT1, ZNF503, ZNF704

Column: 13046_2016_317_MOESM3_ESM.xlsx-Up-Symbol
Genes (747): ABCG1, ABR, ACSL5, ACTA2, ACTB, ACTN1, ACVR1, ADAM10, ADAM12, ADAM28, ADAM9, ADAMTS12, ADAMTS2, ADCY7, ADGRF1, ADGRG6, AEBP1, AGR2, AGR3, AHNAK2, AHR, AK4, ALOX5, ALOX5AP, AMIGO2, AMMECR1, ANKRD22, ANLN, ANO1, ANOS1, ANTXR1, ANTXR2, ANXA1, ANXA10, ANXA2, ANXA3, AP1S3, APLP2, APOC1, APOE, APOL1, AREG, ARHGAP26, ARHGAP42, ARHGDIB, ARL4C, ARPC1B, ARPC5, ASAP2, ASPH, ASPHD2, ASPM, ATP1B3, ATP2C1, B3GNT5, B4GALT5, BAIAP2L1, BASP1, BCL10, BCL11B, BCL2A1, BGN, BHLHE40, BICD1, BIK, BIRC3, BMAL2, BPGM, BST2, C19orf33, C1GALT1, C1QTNF3, C1orf116, C5orf46, CALD1, CALU, CAMK2N1, CAP1, CAPG, CAPN8, CASP1, CCL18, CCL20, CCN4, CCNA2, CCNB1, CD109, CD300A, CD300LF, CD47, CD52, CD55, CD58, CD86, CD9, CDC42EP5, CDCA7, CDH11, CDH3, CDK1, CDKN2B, CEACAM1, CEACAM5, CEACAM6, CEACAM7, CENPF, CENPK, CENPW, CEP170, CEP55, CFB, CFL1, CHML, CHST11, CKAP2, CKLF, CKS2, CLDN1, CLDN18, CLDN2, CLDN23, CLDN4, CLEC2B, CLEC7A, CLIC1, CMTM3, CMTM6, CNIH4, COA1, COL10A1, COL11A1, COL12A1, COL16A1, COL1A1, COL1A2, COL3A1, COL4A1, COL5A1, COL5A2, COL8A1, COL8A2, COMP, CORIN, CORO1C, CORO2A, COTL1, COXFA4L3, CP, CPNE8, CRACD, CRIP1, CST1, CST2, CST4, CSTA, CSTB, CTHRC1, CTSA, CTSB, CTSC, CTSE, CTSK, CTSS, CTTNBP2NL, CXCL10, CXCL14, CXCL16, CXCL3, CXCL5, CXCR4, CYB5R2, CYP3A5, DACT1, DCBLD1, DCBLD2, DDX60, DDX60L, DHRS9, DIO2, DKK1, DKK3, DLG1, DLGAP5, DMBT1, DOCK5, DPY19L1, DPYSL3, DTL, DUOX2, DUSP5, DUSP6, ECM1, ECT2, EDIL3, EDNRA, EFNA1, EFNA5, EFNB2, EGLN3, EHF, EIF5A2, ELF3, ELF4, ELOVL6, EMB, ENDOD1, ENO1, ENO2, ENTPD1, EPHA4, EPPK1, EPS8, EPSTI1, EPYC, EREG, ERI1, ERO1A, ETS2, ETV1, F5, FAP, FAR2, FAT1, FBN1, FBXO32, FCER1G, FCGR3B, FERMT1, FGD5, FGD6, FHL2, FLNA, FN1, FNDC1, FOSL2, FOXC1, FOXF2, FOXL1, FOXQ1, FSCN1, FXYD3, FXYD5, FZD2, GABRP, GALNT10, GALNT4, GALNT5, GAS2L3, GATA3, GBP1, GBP2, GBP3, GCNT3, GDA, GINS1, GJB2, GNA15, GOLM1, GPC6, GPNMB, GPR137B, GPR87, GPRC5A, GPX2, GPX8, GREM1, GRHL1, H2BC5, HAVCR2, HBEGF, HEPH, HIP1, HK1, HK2, HLA-A, HLA-B, HLA-DPA1, HLA-F, HLA-G, HMG20B, HMGA2, HOPX, HOXA3, HOXB2, HOXB3, HOXB6, HOXB7, HOXC6, HPS3, HPSE, HRH1, HS3ST1, HSD17B6, HSPA6, ICAM1, ID1, ID3, IER3, IER5, IER5L, IFI16, IFI27, IFI30, IFI35, IFI44, IFI44L, IFI6, IFIT1, IFIT2, IFIT3, IFITM1, IGF2BP3, IGFBP3, IGFBP5, IGSF6, IL18, IL1R2, IL1RAP, IL1RN, INAVA, INHBA, INPP4B, IRAK2, IRF9, ISG15, ISG20, ISLR, ISM1, ITGA2, ITGA3, ITGAM, ITGB1, ITGB2, ITGB4, ITGB5, ITGB6, ITGBL1, ITPR3, JPT1, JUP, KCNK1, KCNN4, KDM5B, KIAA1217, KIF14, KITLG, KLF2, KLF5, KLF7, KLHL29, KLK10, KPNA2, KRT17, KRT19, KRT23, KRT6A, KRT6B, KRT7, KRT8, KYNU, LACTB, LAMA3, LAMA4, LAMB3, LAMC2, LAPTM5, LBH, LCK, LCN2, LDHA, LDLR, LEF1, LEMD1, LGALS1, LGALS3, LGALS3BP, LGALS4, LIF, LMO4, LOX, LOXL1, LOXL2, LPAR5, LPCAT2, LPP, LRRC15, LRRFIP1, LRRN1, LY6E, LY75, LYZ, MACROD2, MACROH2A1, MAD2L1, MAFF, MAL2, MALL, MAP3K8, MAP4K4, MARCKSL1, MATN3, MBOAT1, MBOAT2, MCUB, MDK, MEGF6, MELK, MELTF, MET, MFAP2, MFAP5, MFGE8, MGLL, MICAL2, MICB, MLLT3, MLPH, MMP1, MMP11, MMP12, MMP14, MMP28, MMP7, MMP9, MPZL1, MPZL2, MR1, MREG, MSLN, MTMR11, MUC20, MUC4, MUC5B, MUCL3, MVP, MX1, MX2, MXD1, MXRA5, MXRA8, MYL9, MYLK, MYO1E, MYOF, N4BP1, NAV1, NBL1, NCEH1, NCF2, NCK1, NDC80, NEK2, NEK6, NET1, NFE2L3, NHS, NMI, NMU, NNMT, NOX4, NPC1, NPR3, NQO1, NRP2, NT5DC2, NT5E, NTM, NUAK1, NUSAP1, OAS1, OAS2, OAS3, OLFM4, OLFML2B, OLR1, ONECUT2, OPN3, OSBPL10, OSBPL3, OSMR, PALLD, PANX1, PAQR8, PARP9, PCDH7, PCSK5, PDLIM3, PDLIM7, PDPN, PDZK1IP1, PEA15, PELI1, PERP, PFKFB3, PFKP, PFN1, PGK1, PGM2, PGM2L1, PHLDA1, PHLDA2, PI3, PLA2G7, PLAAT4, PLAC8, PLAT, PLAU, PLAUR, PLD1, PLEC, PLEK2, PLEKHA2, PLPP4, PLS1, PMAIP1, PMEPA1, PNMA1, POGLUT2, PON2, POSTN, PPL, PPP1R3B, PRAG1, PRC1, PRDM1, PRDX1, PRKCI, PROM1, PRR11, PRR5L, PRRG1, PRRX1, PSMB8, PSMB9, PTGS2, PTPN12, PTPRC, PTTG1, PXDN, PYCARD, RAB31, RAB34, RAC2, RACGAP1, RAI14, RALA, RAP2B, RAPH1, RASAL2, RASGRP1, RCN1, RCN3, REG4, RGS1, RGS10, RHBDL2, RHPN2, RIT1, RND3, RNF145, RNF213, ROBO1, RRAS, RRM2, RSAD2, RTP4, RUNX1, RUNX2, S100A10, S100A11, S100A14, S100A16, S100A2, S100A4, S100A6, S100P, SACK1D, SAMD9, SAMD9L, SAT1, SCD, SCEL, SCIN, SCNN1A, SDC1, SDC4, SDR16C5, SEMA3C, SERPINA1, SERPINB2, SERPINB3, SERPINB5, SERPINB9, SERPINH1, SESTD1, SFN, SFTA2, SGIP1, SGMS2, SGPP2, SH3KBP1, SHISA2, SHROOM3, SIPA1L2, SKAP2, SLC11A1, SLC12A2, SLC16A1, SLC16A3, SLC16A4, SLC16A6, SLC1A1, SLC22A3, SLC24A3, SLC2A1, SLC2A3, SLC39A10, SLC44A1, SLC44A4, SLC6A14, SLC6A6, SLC7A7, SLCO3A1, SLFN5, SLPI, SMC4, SMS, SMURF1, SMYD3, SOX11, SOX4, SOX9, SPAG1, SPARC, SPATS2L, SPOCK1, SPON2, SPP1, SPTLC2, SQLE, SRPX2, ST6GALNAC1, STAMBPL1, STAT1, STEAP1, STING1, STS, STX7, STYK1, SUCNR1, SULF1, SULF2, SULT1C2, SYT13, SYTL2, TACSTD2, TAF9B, TAFA5, TAGLN, TAGLN2, TAP1, TAP2, TCN1, TFAP2A, TFF1, TFPI, TGFB1, TGFB1I1, TGFB2, TGFBI, TGFBR1, TGIF1, TGM2, THBS2, THY1, TIGAR, TIMP1, TM4SF1, TMC5, TMEFF1, TMEM158, TMEM200A, TMEM45B, TMOD3, TMPRSS3, TMPRSS4, TMSB10, TNFAIP2, TNFAIP3, TNFAIP6, TNFRSF10A, TNFRSF11B, TNFRSF21, TNFSF10, TNFSF11, TNFSF13B, TNFSF4, TNIK, TOP2A, TOP6BL, TOX3, TPBG, TPM2, TPM4, TPRG1, TREM1, TRIB2, TRIM14, TRIM29, TRIM31, TRIM59, TRIO, TRNP1, TSPAN1, TSPAN8, TSPO, TUBA1B, TUBA1C, TUBA4A, TWIST1, TYROBP, UBA6, UBE2L6, UBE2S, UHMK1, ULBP2, VCAN, VCL, VDR, VNN1, VSIG1, WDR72, WFDC2, WNT2, WNT5A, XAF1, XDH, XRCC4, YWHAZ, ZG16B, ZNF267, ZNF365, ZNF532, ZNF703, ZNF83, ZWINT, ZYX

Column: 13046_2016_317_MOESM3_ESM.xlsx-Down-Symbol
Genes (155): A1CF, ABAT, ABCC6, ACADL, ACAT1, ALB, ALDH6A1, ALKAL2, ANPEP, AOX1, AQP8, ARSL, AZGP1, BACE1, BNIP3, BTD, BTG2, C5, CA4, CBFA2T3, CBS, CCDC110, CCDC69, CELA2A, CELA2B, CHRM3, COCH, CRAT, CTH, CTNND2, CTRL, CUZD1, CYB5A, DDC, DMD, DNASE1, DPEP1, DPP10, ECHDC3, EGF, ELAPOR1, ENPP1, EPB41L4B, EPHX1, EPHX2, EPOR, ERO1B, ERP27, F11, F8, FGL1, FKBP11, GAMT, GAS2, GATM, GCAT, GLS2, GMNN, GNMT, GP2, GPHA2, GPT2, GSTA1, GSTA3, HOMER2, HPN, IAPP, IGFBP2, IL22RA1, IMPA2, KCNJ16, KCNK3, KIRREL2, KLB, KLK1, LGALS2, LIFR, LMO3, LPAR3, MCOLN3, MPP7, MT1F, MT1G, MT1M, MTUS2, MYRIP, NIBAN1, NR5A2, NRTN, NUCB2, P2RX1, P4HB, PAIP2B, PBLD, PDCD4, PDIA2, PDK4, PDZK1, PEBP4, PIWIL2, PLAAT5, PLCB1, PLCE1, PNLIPRP1, PNLIPRP2, PPID, PRDX4, PRLR, PRSS3, PSAT1, PTGER4, RAB26, RAB3D, RBPJL, REEP1, RGN, RNASE1, RNF186, SEC11C, SEL1L, SEMA6D, SERPINI1, SERPINI2, SFTPC, SIDT2, SLC16A10, SLC17A4, SLC1A2, SLC25A15, SLC25A34, SLC25A45, SLC30A2, SLC38A5, SLC39A14, SLC39A5, SLC39A8, SLC41A1, SLC43A1, SLC4A4, SMPDL3B, SPAG4, STC2, SYBU, SYCN, TCEA3, TENT5C, TEX11, TMED6, TMEM52, TMEM97, TPST2, TRHDE, TRIM50, VEPH1, ZG16

Column: 13046_2016_317_MOESM3_ESM.xlsx-Up_secreted_Human_Atlas-Symbol
Genes (232): ABCG1, ACVR1, ADAM10, ADAM12, ADAM28, ADAM9, ADAMTS12, ADAMTS2, ADGRF1, ADGRG6, AEBP1, AGR2, AGR3, AK4, ANOS1, ANTXR1, ANTXR2, APLP2, APOC1, APOE, APOL1, B4GALT5, BGN, C1GALT1, C1QTNF3, C5orf46, CALU, CCL18, CCL20, CCN4, CCNB1, CD300A, CD300LF, CD55, CD86, CDH11, CDH3, CEACAM5, CEACAM7, CFB, CHST11, CKLF, CLEC2B, COL10A1, COL11A1, COL12A1, COL16A1, COL1A1, COL1A2, COL3A1, COL4A1, COL5A1, COL5A2, COL8A1, COL8A2, COMP, CP, CST1, CST2, CST4, CTHRC1, CTSA, CTSB, CTSC, CTSE, CTSK, CTSS, CXCL10, CXCL14, CXCL3, CXCL5, CYP3A5, DHRS9, DIO2, DKK1, DKK3, DMBT1, ECM1, EDIL3, EFNA1, EHF, EPHA4, EPYC, ERO1A, F5, FAP, FAT1, FBN1, FN1, FNDC1, FXYD3, FXYD5, GABRP, GALNT10, GOLM1, GPC6, GPNMB, GREM1, HEPH, HLA-A, HLA-DPA1, HLA-F, HPSE, HS3ST1, ICAM1, ID1, IFI30, IGFBP3, IGFBP5, IL1R2, IL1RAP, IL1RN, INHBA, ISLR, ISM1, ITGA2, ITGA3, ITGB1, ITGB2, ITGB6, ITGBL1, KCNN4, KLK10, LACTB, LAMA3, LAMA4, LAMB3, LAMC2, LCN2, LDLR, LGALS3BP, LIF, LOX, LOXL1, LOXL2, LY6E, LYZ, MAP4K4, MATN3, MDK, MEGF6, MELTF, MET, MFAP2, MFAP5, MFGE8, MGLL, MICB, MMP1, MMP11, MMP14, MMP28, MMP7, MMP9, MPZL1, MR1, MSLN, MUC20, MUC4, MUC5B, MXRA5, NBL1, NCEH1, NFE2L3, NMU, NRP2, NT5E, NTM, OLFM4, OLFML2B, OSMR, PCSK5, PFKP, PFN1, PI3, PLA2G7, PLAT, PLAU, PLAUR, PMEPA1, POGLUT2, PON2, POSTN, PROM1, PTGS2, PTPRC, PXDN, RCN1, RCN3, REG4, ROBO1, SDC1, SEMA3C, SERPINA1, SERPINB2, SERPINH1, SFTA2, SLC39A10, SLCO3A1, SLPI, SPARC, SPOCK1, SPON2, SPP1, SRPX2, SULF1, SULF2, TAFA5, TAGLN2, TCN1, TFF1, TFPI, TGFB1, TGFB2, TGFBI, TGFBR1, THBS2, THY1, TIMP1, TNFAIP6, TNFRSF11B, TREM1, TRIO, TRNP1, TYROBP, VCAN, VNN1, VSIG1, WFDC2, WNT2, WNT5A, ZG16B

Column: 13046_2016_317_MOESM3_ESM.xlsx-Up_secreted_Genecards-Symbol
Genes (165): ADAM12, ADAM28, ADAM9, ADAMTS12, ADAMTS2, AEBP1, AGR2, AGR3, ANTXR2, ANXA2, APOC1, APOE, APOL1, BGN, C1QTNF3, C5orf46, CALU, CCL18, CCL20, CCN4, CD55, CEACAM1, CFB, CKLF, COL10A1, COL11A1, COL12A1, COL16A1, COL1A1, COL1A2, COL3A1, COL4A1, COL5A1, COL5A2, COL8A1, COL8A2, COMP, CORIN, CP, CST1, CST2, CST4, CTHRC1, CTSB, CXCL10, CXCL14, CXCL16, CXCL3, CXCL5, DKK1, DKK3, DMBT1, ECM1, EDIL3, EFNA1, ENDOD1, EPYC, EREG, F5, FAP, FBN1, FCGR3B, FN1, FNDC1, GBP1, GPC6, GREM1, HBEGF, HPSE, IFI30, IGFBP3, IGFBP5, IL18, IL1R2, IL1RAP, IL1RN, INHBA, ISG15, ISLR, ISM1, ITGBL1, KITLG, KLK10, LAMA3, LAMA4, LAMB3, LAMC2, LCN2, LGALS1, LGALS3, LGALS3BP, LIF, LOX, LOXL1, LOXL2, LYZ, MATN3, MDK, MEGF6, MET, MFAP2, MFAP5, MFGE8, MMP1, MMP11, MMP12, MMP28, MMP7, MMP9, MR1, MSLN, MUC20, MUC4, MUC5B, MXRA5, NBL1, NMU, NRP2, OAS1, OLFM4, OLFML2B, OLR1, PCSK5, PI3, PLA2G7, PLAT, PLAU, PLAUR, POSTN, PXDN, REG4, SDC1, SDC4, SEMA3C, SERPINA1, SERPINB2, SERPINB3, SERPINB5, SFN, SFTA2, SLPI, SPARC, SPOCK1, SPON2, SPP1, SRPX2, TAFA5, TCN1, TFF1, TFPI, TGFB1, TGFB2, TGFBI, TIMP1, TNFRSF11B, TNFSF11, TNFSF13B, TREM1, ULBP2, VCAN, WFDC2, WNT2, WNT5A, XDH, ZG16B

Column: 13046_2016_317_MOESM3_ESM.xlsx-Up_secreted_overlap-Symbol
Genes (140): ADAM12, ADAM28, ADAM9, ADAMTS12, ADAMTS2, AEBP1, AGR2, AGR3, ANTXR2, APOC1, APOE, APOL1, BGN, C1QTNF3, C5orf46, CALU, CCL18, CCL20, CCN4, CD55, CFB, CKLF, COL10A1, COL11A1, COL12A1, COL16A1, COL1A1, COL1A2, COL3A1, COL4A1, COL5A1, COL5A2, COL8A1, COL8A2, COMP, CP, CST1, CST2, CST4, CTHRC1, CTSB, CXCL10, CXCL14, CXCL3, CXCL5, DKK1, DKK3, DMBT1, ECM1, EDIL3, EFNA1, EPYC, F5, FAP, FBN1, FN1, FNDC1, GPC6, GREM1, HPSE, IFI30, IGFBP3, IGFBP5, IL1R2, IL1RAP, IL1RN, INHBA, ISLR, ISM1, ITGBL1, KLK10, LAMA3, LAMA4, LAMB3, LAMC2, LCN2, LGALS3BP, LIF, LOX, LOXL1, LOXL2, LYZ, MATN3, MDK, MEGF6, MET, MFAP2, MFAP5, MFGE8, MMP1, MMP11, MMP28, MMP7, MMP9, MR1, MSLN, MUC20, MUC4, MUC5B, MXRA5, NBL1, NMU, NRP2, OLFM4, OLFML2B, PCSK5, PI3, PLA2G7, PLAT, PLAU, PLAUR, POSTN, PXDN, REG4, SDC1, SEMA3C, SERPINA1, SERPINB2, SFTA2, SLPI, SPARC, SPOCK1, SPON2, SPP1, SRPX2, TAFA5, TCN1, TFF1, TFPI, TGFB1, TGFB2, TGFBI, TIMP1, TNFRSF11B, TREM1, VCAN, WFDC2, WNT2, WNT5A, ZG16B
